Paper: PMC6399846
Gene lists read by software from the paper's tables and supplementary files (Rummagene). Names were converted to human gene symbols, whatever the organism studied; row order is not kept.

Column: 13569_2019_Article_112.nxml--Hugo_symbol
Caption: genes in our cohort of KIT-mutant GISTs consisted of eight genes: RB1 (p = 1.**3**)  Significant exonic or splice site non-synonymous mutations of KEGG cell cycle genes by MutSigCV in KIT mutant GIST samplesRB1CUL1TP53CDC27ANAPC1E2F3GADD45AMAD2L2
Genes (8): TP53, GADD45A, RB1, CDC27, MAD2L2, E2F3, CUL1, ANAPC1
